Paper: PMC12383380
Source: Rummagene, which extracts columns of genes from supplementary tables. Genes are given as human symbols even where the study used another organism, and not in the table's order.

Column: biology-14-00926.nxml-Table_2-Gene
Genes (13): MT-ATP6, MT-ATP8, MT-CO1, MT-CO2, MT-CO3, MT-CYB, MT-ND1, MT-ND2, MT-ND3, MT-ND4, MT-ND4L, MT-ND5, MT-ND6
